Paper: PMC10025802
Source: Rummagene, which extracts columns of genes from supplementary tables. Genes are given as human symbols even where the study used another organism, and not in the table's order.

Column: 13578_2023_Article_995.nxml--Common_name; 13578_2023_Article_995.nxml--Family_name
Caption: proteins also participate in cancer stemness, cell–cell communication, drug resistance and cancer immunology [16, **2**]  The function and regulatory mechanism of TSPAN members in cancerTSPAN12010201520172018201920202021TSPAN3TSPAN42022TSPAN6TSPAN7TSPAN8TSPAN9TSPAN12TSPAN13TSPAN15TSPAN242013TSPAN262016TSPAN2720032014TSPAN28TSPAN29TSPAN30TSPAN31
Genes (17): CD151, CD37, CD63, CD81, CD82, CD9, TSPAN1, TSPAN12, TSPAN13, TSPAN15, TSPAN3, TSPAN31, TSPAN4, TSPAN6, TSPAN7, TSPAN8, TSPAN9

Column: 13578_2023_Article_995.nxml--TSPAN_member
Genes (33): CD151, CD37, CD53, CD63, CD81, CD82, CD9, PRPH2, ROM1, TSPAN1, TSPAN10, TSPAN11, TSPAN12, TSPAN13, TSPAN14, TSPAN15, TSPAN16, TSPAN17, TSPAN18, TSPAN19, TSPAN2, TSPAN3, TSPAN31, TSPAN32, TSPAN33, TSPAN4, TSPAN5, TSPAN6, TSPAN7, TSPAN8, TSPAN9, UPK1A, UPK1B
